Paper: PMC5628415
Source: Rummagene, which extracts columns of genes from supplementary tables. Genes are given as human symbols even where the study used another organism, and not in the table's order.

Column: 12263_2017_Article_583.nxml--Unnamed_0
Genes (8): CCL5, IL17A, CD8A, CXCL10, IL4, IL6, IL10, CD4
